Paper: PMC7341668
Gene lists read by software from the paper's tables and supplementary files (Rummagene). Names were converted to human gene symbols, whatever the organism studied; row order is not kept.

Column: 12868_2020_581_MOESM2_ESM.xlsx-Table_S1-Unnamed_10
Caption: parent-of-origin test; the top hits in the other two tests showed only suggestive association: rs1**2**  Additional file 2: Table S1. Suggestive associations (P ≤ 0.00001) from the discovery analyses
Genes (9): ACTG2, AGXT2, ENOX1, GRM6, LCOR, MUC19, SCNN1G, TBX5, TCHH
